Source: Rummagene, which extracts columns of genes from supplementary tables. Genes are given as human symbols even where the study used another organism, and not in the table's order.

Genes (16): XIAP, IFI27, FCGR1A, GRB10, ULK1, FZD5, ZBTB20, EIF5A2, SOX12, S100A7A, IGF2BP1, TSPAN3, FOXM1, HDGF, PRKACB, MYC
Column: fonc-13-1149187.nxml--Corresponding_signaling_protein
Caption: which they exert these functions. The role of circRNAs in AML is summarized in **Table 1**  CircRNAs involved in the pathogenesis of AMLPRKACBcyclin D1, CDK4, Bcl-2, Rab10FLT3-ITDPTBP1S100A7ATLR, CD14FZD5PI3K, MAPKMLL-AF4elF4AIIIC-myc, Caspase3/7, Tenascin-CTSPAN3ULK1MYSM1, IER2MYCHDGFGRB10B4GALT5, PI3K/AKTGSK3 β, Wnt/β-cateninCREBRF, KLHL15, KRT12, INTS9P27IGF2BP1IGFR1HMGA2, Wnt/β-cateninFOXM1EIF5A2ZBTB20XIAPAMPK/mTORPLXNB2, BCL2, cyclin D1, BAXTP53, MAPK1, PIK3R1, H2AFV, EGFRSOX12

Paper: PMC10140500
